Paper: PMC11549748
Source: Rummagene, which extracts columns of genes from supplementary tables. Genes are given as human symbols even where the study used another organism, and not in the table's order.

Column: 40104_2024_1110_MOESM1_ESM.docx-0-Gene
Genes (10): PPARA CPT1A NLRP3 PCK2 TNF FAS IL18 SOCS3 GAPDH KLK15
